Gene lists read by software from the paper's tables and supplementary files (Rummagene). Names were converted to human gene symbols, whatever the organism studied; row order is not kept.

Genes (6): C3 C4A C2 C7 C5 C6
Column: main.nxml-Table_3-Data_Label

Paper: PMC11404086
